Paper: PMC8667311
Gene lists read by software from the paper's tables and supplementary files (Rummagene). Names were converted to human gene symbols, whatever the organism studied; row order is not kept.

Column: Table2.XLSX-Sheet1-Candidate_genes_100kb-window
Caption: Click here for additional data file
Genes (8): CPNE8 LCORL LAP3 FAM13A DCAF16 MED28 SLIT2 TNPO1

Column: Table3.XLSX-Sheet1-Gene
Caption: Click here for additional data file
Genes (31): FAM184B PAPPA2 RIMS2 CHSY1 KCNIP4 CHD7 PRKAR2B LCORL LAP3 CHD8 EPHB3 MAP2K6 WDFY3 SELENOS NCAPG MRPL22 SLIT2 MUC20 MED28 CPZ CHP2 MYO16 DCAF16 EPB42 NPSR1 FER1L6 CREB1 FAM13A LARP4 CLDND1 NR2F2
